Paper: PMC2905369
Gene lists read by software from the paper's tables and supplementary files (Rummagene). Names were converted to human gene symbols, whatever the organism studied; row order is not kept.

Column: 1471-2105-11-338.nxml--Group
Caption: approximately matched the simulated gene class C1, C6, and C2-C5 as presented in Table **3**  Comparison between simulated groups and identified modulesC1C2C3C4C5C6
Genes (5): C2, C3, C4A, C5, C6
